Paper: PMC13670267
Gene lists read by software from the paper's tables and supplementary files (Rummagene). Names were converted to human gene symbols, whatever the organism studied; row order is not kept.

Column: v1.xml-Table_3-Time; TVEQ_A_2691428_SM4214.docx-2-Time; TVEQ_A_2691428_SM4214.docx-3-Time; TVEQ_A_2691428_SM4214.docx-4-Time; TVEQ_A_2691428_SM4214.docx-5-Time
Genes (5): CD4, MAP3K14, SLC25A5, CTRL, CD1A
